Paper: PMC5007296
Gene lists read by software from the paper's tables and supplementary files (Rummagene). Names were converted to human gene symbols, whatever the organism studied; row order is not kept.

Column: ncomms12493-s3.xlsx-Table_S3-Unnamed_4; ncomms12493-s5.xlsx-Supplementary_Data_Table_4-Unnamed_2
Caption: Supplementary Data 2454 pyrosequencing in Vemurafenib-induced lesions. 454 pyrosequencing data of NOTCH1, NOTCH2, TP53, CDKN2A, HRAS, NRAS and KRAS in vemurafenib-induced lesions (adapted from South et al, 2014)
Genes (6): KRAS, HRAS, TP53, NRAS, NOTCH2, NOTCH1

Column: ncomms12493-s26.xlsx-Sheet1-Unnamed_3; ncomms12493-s10.xlsx-Sheet1-Supplementary_Data_Table_9_MutsigCV_and_IntOgen_analysis_of_selected_candidate_driver_genes; ncomms12493-s15.xlsx-Sheet1-Unnamed_3; ncomms12493-s28.xlsx-All_results-Supplementary_Data_Table_27_454_pyrosequencing_primers
Caption: Supplementary Data 25Damaging and Non Damaging
Genes (9): KRAS, NOTCH1, TGFBR2, NRAS, TP53, TGFBR1, CDKN2A, NOTCH2, HRAS

Column: ncomms12493-s13.xlsx-Sheet1-Supplementary_Data_Table_12_ABSOLUTE_analysis_for_targeted_mutations_based_on_exome-seq; ncomms12493-s9.xlsx-Supplementary_Data_Table_8-Unnamed_1; ncomms12493-s8.xlsx-Sheet1-Unnamed_11
Caption: Supplementary Data 12ABSOLUTE analysis for targeted mutations based on exome-seq
Genes (8): KRAS, TGFBR2, NOTCH2, TGFBR1, CDKN2A, TP53, HRAS, NOTCH1

Column: ncomms12493-s6.xlsx-Supplementary_data_table_5-Unnamed_1
Caption: Supplementary Data 5TGFBR1 and TGFBR2 mutations in sporadic cSCC by 454 sequencing-Dundee Cohort. 454 pyrosequencing data of NOTCH1, NOTCH2, TP53, CDKN2A, HRAS, NRAS, KRAS, TGFBR1 and TGFBR2 in sporadic cSCC primary tumors and matched normal distant and perilesional skin isolated in Dundee
Genes (7): NOTCH2, HRAS, TGFBR2, TGFBR1, TP53, NOTCH1, NRAS
